Paper: PMC6881597
Gene lists read by software from the paper's tables and supplementary files (Rummagene). Names were converted to human gene symbols, whatever the organism studied; row order is not kept.

Column: main.nxml--Gene
Caption: through environmental exposure or infection or may be the consequence of an inherited disorder (**Table 1**)  The major hereditary palmoplantar keratodermas (PPK)DSG1DSPKRT1SLURP1AQP5SERPINB7SMARCAD1CTSBKRT6CKRT16AAGAB?LORTRPV3, MBTPS2, PERPKANK2GJA1SASH1TAT
Genes (13): AAGAB, AQP5, CTSB, DSG1, DSP, GJA1, KANK2, KRT1, SASH1, SERPINB7, SLURP1, SMARCAD1, TAT
